Paper: PMC3928911
Source: Rummagene, which extracts columns of genes from supplementary tables. Genes are given as human symbols even where the study used another organism, and not in the table's order.

Column: 1479-5876-12-9-S2.docx-1-Analyte_Abbreviation
Caption: per plex varied from 1–14 (see Additional file 1: Table S1 and Additional file **2**)  Additional file 2: Table S2Analyte performance in serum, EDTA plasma (EDTA), and 100 plasma (P100) for 24 subjects. The analytes are arranged by their organization on the various multiplex assays (plex; column 1) as conducted by Myriad-RBM. LLOQ = lower limit of quantification as defined in the text. The total number of subjects was N = 24. Samples from each subjectwere run in duplicate. % < LLOQ indicates the percent of samples below the LLOQ. “N of pairs” is the number of subjects in which both replicates were ≥ LLOQ. Descriptive statistics were only calculated if “N of pairs” was ≥12. nd = not determined. SD = the within subject standard deviation as defined in methods. Reliability and coefficient of variation (CV) were determined as described in the methods. Higher reliability and lower CV are indicative of better performance. Comments are provided to highlight aspects specific to each individual analyte. “Better” performance as described in the Comments column was determined as a difference in reliability >0.15 and/or a CV ratio between serum and EDTA plasma of >1.5 (better performance in EDTA plasma) or <0.667 (better performance in serum). Analytes with reliability <60 or CV (%) > 20 for all consistently detectible blood sample types, analytes whose mean reported valued differ between serum and EDTA plasma, and specific differences noted between P100 and EDTA plasma are also highlighted in the “Comments.”  Click here for file
Genes (9): A2M, ADIPOQ, B2M, CCL5, MB, SERPINE1, TIMP1, TNFRSF1B, VCAM1

Column: 1479-5876-12-9-S2.docx-2-Analyte_Abbreviation
Genes (6): AXL, CCL16, CCL18, FAS, HGF, TNFRSF10C

Column: 1479-5876-12-9-S2.docx-3-Analyte_Abbreviation
Genes (7): AGER, CHGA, NGF, NRCAM, S100B, SOD1, SORT1

Column: 1479-5876-12-9-S2.docx-4-Analyte_Abbreviation
Genes (8): CCL13, CCL20, CCL23, CCL8, CXCL10, CXCL9, IL6R, SELE

Column: 1479-5876-12-9-S2.docx-5-Analyte_Abbreviation
Genes (8): APOA4, CCL24, HSPD1, IL2RA, MICA, SERPINA3, TNFRSF11B, TNFRSF1A

Column: 1479-5876-12-9-S2.docx-6-Analyte_Abbreviation
Genes (9): ANGPT1, CA9, CDH13, CEACAM1, DCN, IL18BP, MDK, PECAM1, SFTPD

Column: 1479-5876-12-9-S2.docx-7-Analyte_Abbreviation
Genes (7): CDH1, CSTB, KIT, LTF, SLPI, SPINK1, TIMP2

Column: 1479-5876-12-9-S2.docx-8-Analyte_Abbreviation
Genes (10): CCL2, CCL3, CCL4, CSF2, IFNG, IL10, IL2, IL3, IL4, IL5

Column: 1479-5876-12-9-S2.docx-9-IL6
Genes (6): CXCL8, IL6, IL7, LTA, MMP2, TNF

Column: 1479-5876-12-9-S2.docx-10-Analyte_Abbreviation
Genes (10): BDNF, CCL11, F7, ICAM1, IL12B, IL15, IL17A, IL1A, IL1B, IL1RN

Column: 1479-5876-12-9-S2.docx-12-Analyte_Abbreviation
Genes (5): C3, CRP, GC, HP, SERPINA1
